Paper: PMC11736400
Source: Rummagene, which extracts columns of genes from supplementary tables. Genes are given as human symbols even where the study used another organism, and not in the table's order.

Column: mmc1.docx-0-Gene_Symbol
Genes (19): F13A1, APOC1, SSC5D, PRG4, APOC3, TF, PLG, HPR, AGT, A2M, PON1, HPX, CD5L, HBA1, APOC2, APOA1, APOC4, MASP1, PLA2G7
